Paper: PMC12204230
Source: Rummagene, which extracts columns of genes from supplementary tables. Genes are given as human symbols even where the study used another organism, and not in the table's order.

Column: iovs-66-6-72_s001.pdf-2-Gene
Genes (5): GAPDH, IL17A, IL6, NLRP3, SLC7A11
